Paper: PMC10213562
Source: Rummagene, which extracts columns of genes from supplementary tables. Genes are given as human symbols even where the study used another organism, and not in the table's order.

Column: fpsyg-14-1157686.nxml--Participant
Caption: in values close to 1.00. Each participant’s S and R 2 is shown in **Table 1**  Scaling parameter value S, for each participant’s data fitted to a square root functionRP1RP2RP3RP4RP5RP6RP7RP8RP9RP10RP11RP12RP13RP14RP15RP16RP17RP18RP19RP20
Genes (15): ABCA4, CA4, CRB1, IMPDH1, PDCD2, PRPF3, PRPF31, PRPF8, RHO, RP1, RP2, RP9, RPE65, RPGR, TULP1
